Paper: PMC10187261 (part 2 of 2)
Gene lists read by software from the paper's tables and supplementary files (Rummagene). Names were converted to human gene symbols, whatever the organism studied; row order is not kept.

Column: media-2.xlsx-SFT1-gene
Caption: shown in (C) and (D); Full list of differentially expressed genes is available in **SI Table 1**
Genes (1866): A1BG AAK1 AASS AATF ABCA8 ABCC3 ABCE1 ABCF1 ABI3BP ACAA2 ACAT2 ACBD3 ACO2 ACOT7 ACOT9 ACP1 ACSL3 ACTA2 ACTB ACTG1 ACTG2 ACTL6A ACTN1 ACTR10 ACTR2 ACTR3 ACTR6 ACYP1 ADAM19 ADAM9 ADAMTS1 ADARB1 ADD3 ADGRL2 ADH5 ADIRF ADK ADSL AEBP1 AFAP1 AHCTF1 AHI1 AHNAK AHNAK2 AHSA1 AK2 AK4 AK5 AKAP12 AKAP13 AKAP9 AKR1B1 AKT1 ALDH1A1 ALDH1A3 ALDH7A1 ALYREF ANAPC11 ANAPC15 ANAPC16 ANGPTL4 ANKRD1 ANKRD28 ANKRD35 ANLN ANPEP ANTXR2 ANXA1 ANXA11 ANXA2 ANXA4 ANXA5 ANXA6 ANXA7 AP1S2 AP2B1 AP3B1 APC APCDD1 APLP2 APMAP APOBEC3C APOLD1 APP ARCN1 AREG ARF1 ARF4 ARFGAP3 ARHGAP10 ARHGAP18 ARHGAP21 ARHGAP22 ARHGAP29 ARHGAP6 ARHGDIA ARHGEF1 ARHGEF28 ARL1 ARL4C ARL6IP5 ARLN ARMCX1 ARPC1B ARPC3 ARPC5 ARSK ASAP1 ASB5 ASPH ASPHD1 ASPM ASS1 ATAD3A ATF4 ATF7IP ATIC ATOX1 ATP11C ATP1B1 ATP1B3 ATP2B1 ATP5F1A ATP5F1B ATP5F1C ATP5F1E ATP5IF1 ATP5ME ATP5MF ATP5MG ATP5MJ ATP5MK ATP6AP2 ATP6V1B2 ATP8B1 ATXN10 AVPI1 AXL AZI2 B3GAT3 B4GALT1 BAG2 BAX BCAP29 BCAS2 BCAS4 BCKDK BCL10 BCL2L1 BCL9L BCLAF1 BEX4 BGN BHLHE40 BHLHE41 BID BIRC2 BIRC3 BIRC6 BLOC1S1 BLVRA BLZF1 BMERB1 BMP4 BMS1 BNIP3 BNIP3L BOLA1 BOLA3 BOP1 BRD9 BRI3 BRIX1 BST2 BTBD1 BUB1 BUB3 BUD31 BZW1 C12orf57 C12orf75 C14orf119 C16orf95 C19orf53 C1D C1GALT1C1 C1QBP C1QL1 C1QTNF1 C1orf122 C1orf54 C2CD2 C5orf24 C8orf33 C8orf76 CA12 CA9 CACNA2D1 CACYBP CALHM6 CALM1 CALM2 CALR CALU CAMK2D CAMK2N1 CANX CAP1 CAPN1 CAPN2 CAPZA2 CAPZB CARD16 CARD19 CARHSP1 CARM1 CASP3 CAV1 CAV2 CBR1 CBX1 CBX3 CBX6 CBY1 CCBE1 CCDC34 CCDC47 CCDC71L CCDC8 CCDC80 CCDC85B CCDC92 CCL2 CCN2 CCNA1 CCNB1 CCND1 CCND2 CCNDBP1 CCNG1 CCNH CCNL1 CCPG1 CCT2 CCT3 CCT4 CCT5 CCT6A CCT8 CCZ1 CD164 CD248 CD40 CD44 CD46 CD47 CD59 CD63 CD81 CD9 CD99 CDA CDC123 CDC25B CDC27 CDC42 CDC42EP2 CDC50A CDCA7 CDCA7L CDH6 CDIP1 CDK4 CDK5RAP2 CDK6 CDK9 CDKN1A CDKN2A CDV3 CDYL CEBPD CEBPZ CENPM CENPN CEP170 CERS2 CETN2 CFDP1 CFL1 CFL2 CFLAR CHAF1A CHCHD7 CHI3L1 CHLSN CHMP3 CHMP4B CHTOP CIAO1 CIAO2A CIBAR1 CIP2A CISD2 CISD3 CKB CKLF CKS1B CLCN3 CLDN11 CLDN7 CLEC11A CLEC14A CLEC2B CLIC1 CLMP CLTB CLTC CMPK1 CMSS1 CNDP2 CNN2 CNN3 CNOT1 CNOT7 CNPY2 COL12A1 COL13A1 COL15A1 COL3A1 COL4A5 COL5A2 COL6A1 COL6A2 COL6A3 COL7A1 COMMD6 COMMD8 COMT COPB1 COPB2 COPG1 COPRS COPS2 COPS4 COPS6 COPS7A COPS9 CORO1B COX14 COX17 COX20 COX4I1 COX6B1 COX7A1 COX7A2 COX7B COX7C CPA4 CPD CPE CPED1 CPM CPNE1 CPNE3 CRABP2 CREB3L1 CRELD2 CRISPLD2 CRYZ CSF1 CSF3 CSGALNACT2 CSKMT CSNK1E CSPG4 CSRP1 CSRP2 CST3 CSTA CSTB CTHRC1 CTNNA1 CTPS1 CTR9 CTSC CTSD CTSL CTXN1 CUL2 CUL4B CXCL1 CXCL5 CYB5A CYB5B CYB5R3 CYBA CYBRD1 CYFIP1 CYGB CYP51A1 CYSTM1 DAD1 DAZAP1 DBI DBN1 DBNL DCAF13 DCBLD1 DCBLD2 DCN DCPH1 DCTN2 DDIT3 DDIT4 DDOST DDX1 DDX18 DDX27 DDX39A DDX39B DDX3X DDX3Y DDX5 DDX50 DECR1 DEGS1 DEK DENND10 DENND2B DERL1 DERL2 DESI1 DGUOK DHCR24 DHCR7 DHFR DHRS3 DHRS4 DHRS7 DHX40 DIAPH3 DIMT1 DIO2 DIRAS3 DKK3 DLGAP4 DLGAP5 DMAC1 DNAJA1 DNAJA2 DNAJB11 DNAJB14 DNAJB4 DNAJC19 DNAJC3 DNTTIP2 DOCK1 DOCK10 DPAGT1 DPM1 DPY19L4 DPYSL2 DPYSL3 DRAM1 DST DSTN DTD1 DUSP1 DUSP11 DUSP23 DUSP5 DUSP6 DYNC1H1 DYNC1I2 DYNC1LI1 DYNC1LI2 DYNC2H1 DYNLL2 DYNLT3 EBNA1BP2 EBP ECD ECH1 ECHDC1 ECM1 ECPAS EDEM2 EEA1 EFHD2 EFNB2 EGFR EGLN1 EID1 EID3 EIF2A EIF2B2 EIF2B3 EIF2S1 EIF2S2 EIF3A EIF3D EIF3I EIF3J EIF3M EIF4A1 EIF4A3 EIF4EBP1 EIF4G1 EIF4G3 EIF5A2 EIF5B EIF6 ELL2 ELOB ELOVL1 ELOVL6 EMC2 EMILIN1 EML2 EMP2 ENAH ENDOD1 ENG ENO2 ENTR1 EP300 EPRS1 EPSTI1 ERCC1 ERF ERG28 ERP44 ERRFI1 ESD ESM1 ETHE1 ETNK1 ETV1 ETV4 EVI5 EWSR1 EXOSC8 EXOSC9 EXTL2 EZR F2R F3 FADS1 FADS2 FAM107B FAM111B FAM114A1 FAM133B FAM162A FAM174C FAM20C FAM229B FAM3C FAM50A FAP FARP1 FASN FASTKD2 FAT1 FBL FBLN1 FBLN5 FBN1 FBN2 FBXL5 FBXO17 FBXO25 FBXO7 FCF1 FDFT1 FDPS FDX2 FDXR FEZ1 FGD4 FGF2 FGF5 FGF7 FH FHL1 FHL2 FJX1 FKBP10 FKBP14 FLNB FLT1 FMN1 FN1 FOS FOSB FOSL1 FOXF1 FRG1 FRMD4A FRY FTH1 FTL FUNDC2 FUOM G3BP1 GADD45A GADD45B GAL GALNT6 GALNT7 GAMT GART GATA2 GBP3 GCAT GCNT1 GDF15 GDF6 GFPT2 GGH GIGYF2 GK GLRX GLT8D2 GLUD1 GLUL GMPS GNAI2 GNAI3 GNB2 GNG11 GNG2 GNL2 GOLGA3 GOLGA4 GOLGB1 GOLM2 GOPC GOT1 GPAA1 GPANK1 GPI GPN3 GPS2 GPT2 GPX4 GPX7 GRAMD2B GREM1 GRINA GSDMD GSN GSPT1 GSS GSTA4 GSTM3 GSTO1 GSTP1 GTF2B GTF2H3 GTPBP4 GUK1 GULP1 GUSB GXYLT1 GYG1 GYS1 H1-0 H1-1 H1-10 H1-3 H1-4 H1-5 H2AJ H2AZ1 H3-3B H4C3 H6PD HACD1 HACD4 HADHA HADHB HARS1 HAS2 HAT1 HBS1L HCFC1R1 HDGFL2 HERC4 HES4 HEXB HGF HHIP HIBADH HIBCH HIC1 HIF3A HIGD2A HILPDA HK2 HLA-B HLA-C HMGA1 HMGCR HMGCS1 HMGN2 HMGN3 HMOX1 HNRNPA2B1 HNRNPA3 HNRNPF HNRNPH2 HNRNPU HOXB2 HPF1 HPRT1 HSBP1L1 HSD11B1 HSD17B12 HSD17B4 HSD17B7 HSP90AA1 HSP90AB1 HSP90B1 HSPA4 HSPA5 HSPA8 HSPA9 HSPB1 HSPB6 HSPD1 HSPH1 HTRA1 HUWE1 HYAL2 ID1 ID3 IDH1 IDH3A IDI1 IER2 IER5 IER5L IFNGR1 IFNGR2 IGFBP2 IGFBP3 IGFBP4 IGFBP6 IGFBP7 IK IL13RA2 IL6ST IL7R ILF2 ILK IMPA1 ING2 INHBA INMT INPP5F INSIG1 INTS11 INTS8 IPO5 IRS1 IRS2 IRX2 ISL1 ISLR ISOC1 IST1 ISYNA1 ITGA2 ITGA3 ITGA4 ITGA6 ITGAE ITGB1BP1 ITGB3BP ITGB5 ITGBL1 ITM2B ITM2C ITPRID2 JAGN1 JAM3 JCAD JKAMP JMJD1C JTB JUN JUND JUP KATNBL1 KCTD3 KDELR1 KDELR2 KDELR3 KHDRBS3 KIAA0586 KIF22 KIF23 KIF2A KIFBP KITLG KLF2 KLF6 KLF9 KLHL35 KLHL5 KNL1 KPNA2 KPNA4 KRABD1 KRR1 KRT18 KRT19 KRT34 KRT81 KRTAP1-5 KRTAP2-3 KTN1 KYAT3 KYNU LAGE3 LAMA4 LAMB1 LAMP2 LAP3 LAPTM4A LAPTM4B LARP4 LBR LDHB LDLR LDOC1 LEO1 LETM2 LGALS1 LGALS3 LGALS3BP LIF LIFR LIMA1 LIN7A LIPA LITAF LMAN1 LMF2 LMNA LMNB1 LMO4 LMO7 LOC102724023 LONP1 LOXL1 LOXL2 LOXL3 LPCAT3 LPCAT4 LPIN1 LPXN LRP8 LRPAP1 LRRC1 LRRC17 LRRC41 LRRC61 LSM3 LSM5 LTBP1 LTBP3 LTBR LTN1 LTV1 LUC7L3 LUM LXN LY6K LYPLA1 LYRM4 M6PR MACF1 MAD2L1 MAFF MAGED2 MAGEF1 MAGEH1 MAGI2 MAGOH MALL MAN2A1 MANEA MANF MAP1A MAP1B MAP3K5 MAP4K4 MAP4K5 MAP7D3 MAPK1IP1L MAPK3 MAPRE2 MARCKS MARCKSL1 MASP1 MAST4 MBP MCFD2 MCRIP1 MCRIP2 MCUB MDH1 MDH2 MDM2 MDN1 ME1 MEA1 MED27 MEIOB MEIS1 MEIS2 MEST MET METAP2 METRN METTL2A METTL2B MFAP2 MFN1 MFSD1 MGAT2 MGAT5 MGLL MGST3 MIA3 MICA MICU1 MICU2 MICU3 MID1IP1 MINPP1 MIPEP MLLT11 MLPH MMAB MME MMP14 MMP2 MORC4 MOSMO MOSPD2 MPG MPHOSPH6 MPP1 MRAS MRPL1 MRPL11 MRPL14 MRPL15 MRPL23 MRPL3 MRPL33 MRPL35 MRPL39 MRPL44 MRPL47 MRPL51 MRPL54 MRPL55 MRPL57 MRPS16 MRPS22 MRPS23 MRPS24 MRPS33 MRPS9 MRTO4 MSANTD3 MSH6 MSMO1 MSN MSRB1 MT-ATP6 MT-CO1 MT-CO2 MT-CO3 MT-CYB MT-ND4 MT-ND5 MT1A MT1E MT1F MT1M MT1X MT2A MTAP MTHFD1 MTHFD2 MTHFS MTIF3 MTLN MTUS1 MVD MVK MVP MXI1 MXRA5 MYADM MYDGF MYEOV MYG1 MYH9 MYL12A MYL12B MYL6B MYL9 MYO10 MYO6 MZT2A MZT2B NAA15 NAA20 NAA38 NAALADL1 NABP2 NAE1 NAGA NAMPT NANS NAP1L1 NAPG NAV1 NAV3 NBDY NBL1 NBN NCAPG NCEH1 NCOA7 NCOR2 NDN NDRG1 NDUFA1 NDUFA11 NDUFA2 NDUFA3 NDUFA6 NDUFA9 NDUFAB1 NDUFAF2 NDUFB1 NDUFB2 NDUFB4 NDUFB5 NDUFB9 NDUFC1 NDUFS1 NDUFS2 NDUFS5 NDUFV2 NECAP2 NECTIN2 NEFH NENF NES NEU1 NF2 NFAT5 NFE2L1 NFE2L2 NFE2L3 NFKBIA NFKBIZ NHERF1 NHERF2 NICOL1 NID1 NID2 NIN NINJ1 NIP7 NIPSNAP1 NMB NME4 NMRAL1 NMT1 NMT2 NOC3L NOL11 NOP53 NOP58 NPM1 NPM3 NPR3 NPTN NPW NQO1 NR2F1 NR2F2 NRIP1 NRP1 NRP2 NSA2 NSDHL NSMCE3 NSRP1 NT5E NTM NUCLEOLIN NUDC NUDCD1 NUDT14 NUF2 NUP107 NUP37 NUP88 NUPR1 OAT OAZ2 OCIAD1 OCIAD2 OGFRL1 OSBP OSBPL3 OSBPL9 OSR2 OST4 OSTC OSTF1 OTULINL OXCT1 OXTR P3H1 P4HA1 P4HB PAFAH1B3 PAGR1 PAK1IP1 PALM2AKAP2 PAMR1 PANK3 PAPPA PAPSS1 PAPSS2 PARL PARP14 PARP4 PARVB PCBP1 PCDH18 PCDH7 PCDH9 PCID2 PCLAF PCMT1 PCMTD1 PCNA PCOLCE PCYT2 PDCD11 PDCD5 PDCD6IP PDCL3 PDE5A PDGFRA PDHB PDIA3 PDIA4 PDIA6 PDK1 PDLIM3 PDLIM5 PDP1 PDXDC1 PDZD8 PEG10 PENK PEPD PERP PET100 PFDN1 PFDN2 PFKFB4 PGD PGK1 PGM1 PGM2 PGM3 PGRMC2 PHC2 PHF5A PHKB PHLDA1 PHLDA2 PHTF2 PIAS2 PIH1D1 PIN4 PITPNB PITRM1 PITX1 PJA2 PKDCC PKM PKN1 PLAA PLAC9 PLAT PLAU PLAUR PLCB4 PLEKHA2 PLGRKT PLIN2 PLK2 PLK3 PLRG1 PLS3 PLTP PMAIP1 PMM1 PNMA1 PNO1 PNP PNPLA3 PNPT1 PNRC1 POFUT4 POLD2 POLE3 POLE4 POLR1D POLR2B POLR2I POLR2J POLR2J3 POLR2L POLR3G POP7 POSTN PPA1 PPIB PPIL4 PPIP5K2 PPME1 PPP1R10 PPP1R12A PPP1R15A PPP1R7 PPP4C PRC1 PRDM8 PRDX1 PRDX4 PRDX5 PRDX6 PRIM2 PRKAA1 PRKCSH PRMT1 PRMT2 PRMT3 PRNP PROCR PRPF31 PRPF40A PRR14L PRRX1 PRSS12 PRSS3 PRXL2A PSG5 PSMA1 PSMA2 PSMA3 PSMA5 PSMB1 PSMC2 PSMC4 PSMC6 PSMD1 PSMD11 PSMD12 PSMD13 PSMD2 PSMD3 PSMD6 PSMD7 PSMD8 PSMG1 PSMG3 PSTK PTGER4 PTGES3 PTGFR PTGR1 PTGS1 PTPN1 PTPRF PTPRN2 PTRHD1 PTX3 PUF60 PWWP3A PXDN PYGL QPRT QSOX1 RAB13 RAB14 RAB31 RAB32 RAB4A RAB5IF RAB8A RABAC1 RABEP1 RAC2 RAC3 RAI14 RALB RAMP1 RAN RANBP1 RANBP17 RANBP2 RAP1GDS1 RARB RARRES1 RARS1 RASIP1 RASSF6 RASSF8 RBCK1 RBIS RBM27 RBM3 RBM39 RBMX RBX1 RCN1 RCN2 RCN3 RDH11 RDX RECK REEP5 RER1 RESF1 REXO4 RFC1 RFC3 RFK RFNG RFT1 RFX1 RGCC RGMB RGS17 RGS3 RGS4 RHBDF1 RHOB RHOC RIOK2 RMDN1 RNASEH2C RND3 RNF126 RNF145 RNF24 RNH1 RNMT ROMO1 RPL13A RPL27A RPL31 RPL34 RPL36 RPL36A RPL37 RPL37A RPL38 RPL39 RPL39L RPL41 RPL7A RPL7L1 RPL9 RPLP2 RPN1 RPN2 RPP25 RPS10 RPS17 RPS20 RPS21 RPS26 RPS27 RPS27L RPS28 RPS29 RRM2B RRP36 RSRC1 RSU1 RTCB RTF1 RTN3 RTN4 RTRAF RUFY3 RUVBL1 RYK S100A11 S100A2 S100A4 SAA1 SAA2 SACS SAMD1 SAMD11 SAMM50 SAR1B SBDS SC5D SCD SCFD2 SCN9A SCP2 SCPEP1 SCUBE3 SDCBP SDF2L1 SDHA SDHD SEC23A SEC31A SEC61G SELENOH SEM1 SEMA3A SEMA7A SEPTIN10 SEPTIN7 SERINC2 SERPINB1 SERPINE1 SERPINE2 SERPINF1 SETD5 SETX SEZ6L2 SF3A1 SF3A3 SF3B1 SFPQ SFRP1 SGCB SGIP1 SGK1 SGSM3 SH2D4A SH3BP1 SH3RF1 SHCBP1 SIVA1 SIX1 SKIC3 SKP1 SLC12A2 SLC20A1 SLC25A1 SLC25A17 SLC25A3 SLC25A5 SLC25A6 SLC2A1 SLC35E4 SLC38A1 SLC38A2 SLC39A14 SLC39A7 SLC43A3 SLC44A1 SLC4A1AP SLC4A2 SLC6A8 SLC71A1 SLC7A2 SLC7A5 SLC9D1 SLFN5 SLIRP SLIT2 SLK SLX9 SMARCA5 SMARCAD1 SMARCB1 SMC6 SMTN SMU1 SMURF2 SND1 SNF8 SNRNP25 SNRNP27 SNRNP40 SNRPD2 SNRPD3 SNRPE SNRPF SNRPG SNX14 SNX2 SNX24 SNX4 SNX6 SNX7 SOCS1 SOCS3 SOCS5 SOD2 SOX4 SP100 SPAG4 SPAG9 SPART SPATC1L SPCS2 SPCS3 SPDL1 SPECC1 SPON2 SPPL2A SPRY2 SPRY4 SPTBN1 SPTLC2 SQLE SREBF1 SREBF2 SREK1IP1 SRFBP1 SRGN SRI SRP54 SRPRA SRSF3 SRSF7 SSB SSBP4 SSR2 SSR3 SSTR1 SSX2IP STARD4 STC2 STK17A STK3 STK39 STMN3 STT3B STX12 STXBP3 SUCLA2 SUCLG2 SUCO SUGT1 SULF1 SUMO3 SVIP SWAP70 SYF2 SYNCRIP SYNE1 SYNGR3 SYNPO SYPL1 SYT1 SYTL2 SZRD1 TACC1 TAF11 TAF9B TAGLN TALDO1 TANC2 TAPBP TARS1 TBC1D23 TBCA TBL3 TBX2 TCEAL3 TCEAL7 TCEAL9 TCF12 TCF25 TCF4 TCP1 TCTN3 TDG TECR TEN1 TERF2IP TES TFB1M TFB2M TFDP2 TFG TFPI TFRC TGFB1I1 TGFBR2 TGM2 THBS2 THOC3 THRAP3 THSD4 TIGAR TIMM13 TIMM23 TIMM44 TIMM8B TIMM9 TIMP1 TIPARP TIPRL TJP2 TKT TLCD5 TM4SF1 TM7SF2 TM7SF3 TM9SF1 TMA16 TMA7 TMBIM4 TMBIM6 TMCO1 TMED10 TMED2 TMED7 TMED9 TMEM100 TMEM106B TMEM120A TMEM131 TMEM147 TMEM14B TMEM154 TMEM158 TMEM171 TMEM205 TMEM256 TMEM258 TMEM41B TMEM45A TMEM54 TMEM59 TMEM98 TMSB10 TMTC1 TMTC3 TMX3 TNFAIP2 TNFRSF10D TNFRSF12A TNFRSF19 TNFRSF21 TNFRSF6B TNFSF4 TNIP1 TNNT1 TNPO1 TNRC6A TOB1 TOMM20 TOMM22 TOMM5 TOMM7 TOP1 TOP2A TOX TOX2 TP53 TP53I11 TPGS2 TPM3 TPM4 TPMT TPP2 TPT1 TRABD TRABD2A TRAM1 TRAM2 TRAP1 TRAPPC12 TRAPPC4 TRIM22 TRIM25 TRIM56 TRIOBP TRIP11 TRIP13 TRMT10C TRNP1 TRPA1 TRPV2 TSG101 TSLIG2 TSLIG3A TSPAN14 TSPAN5 TSPAN9 TSPO TSPYL2 TST TTC39C TUBA1A TUBA1B TUBA1C TUBA4A TUBB TUBB2A TUBB3 TUBB4B TUBB6 TUBG1 TUBGCP2 TUSC3 TWF2 TWIST1 TXNDC5 TXNDC9 TXNIP TXNRD1 TZMP1 UACA UAP1 UBA3 UBA5 UBA6 UBB UBC UBE2E2 UBE2F UBE2K UBE2L3 UBE2N UBE2T UBL5 UBLCP1 UBXN4 UBXN6 UCHL1 UCHL5 UCP2 UFD1 UFL1 UGDH UGP2 UHMK1 UPF2 UPK3BL1 UPP1 UQCC2 UQCC3 UQCC5 UQCR11 UQCRC2 UQCRH UQCRQ USP14 USP15 USP22 USP44 USP53 UTP18 UTP20 UTP3 UTP4 UTP6 UTRN UXT VAMP5 VARS1 VASN VASP VCP VDAC3 VEGFC VEPH1 VGLL3 VIM VPS13A VPS13C VPS25 VPS26A VPS28 VPS29 VPS4B VRK1 VTI1B VWA5A WBP2 WDR1 WDR13 WDR3 WDR4 WDR41 WDR45B WDR54 WDR70 WDR75 WIPI1 WNK4 WNT5B WNT7B WSB2 WTAP XBP1 XRCC5 XRCC6 XRN1 XRRA1 YAF2 YARS2 YKT6 YTHDC1 YWHAH ZBED3 ZBTB16 ZC3H12A ZC3H7A ZCCHC17 ZCCHC9 ZCRB1 ZEB1 ZEB2 ZFAND2A ZFC3H1 ZFHX4 ZFP36 ZFP36L1 ZFP36L2 ZFR ZFR2 ZMAT3 ZMPSTE24 ZNF292 ZNF395 ZNF503 ZNF580 ZNF585A ZNF622 ZNF770 ZNHIT1 ZP1 ZP3 ZYX
